Paper: PMC7310839
Source: Rummagene, which extracts columns of genes from supplementary tables. Genes are given as human symbols even where the study used another organism, and not in the table's order.

Column: v1.xml-Table_2-Gene
Genes (17): ABCB6, ALDH1A3, ATOH7, CRYAA, FZD5, IPO13, LCP1, MAF, PAX6, RARB, RAX, RBP4, SALL2, SHH, SIX6, STRA6, VSX2

Column: v1.xml-Table_3-Gene
Genes (68): ACTB, ACTG1, ALG3, ALX1, BCOR, BMP4, BMP7, C12orf57, CHD7, CLDN19, CREBBP, CRIM1, DPYD, FAT1, FBN1, FBN2, FGFR1, FGFR2, FLNA, FOXA2, FOXE3, FREM1, GDF3, GDF6, GJA8, HMGB3, HMX1, IGBP1, KCTD1, KMT2D, LRP2, MAB21L2, MITF, MKS1, MSX2, OTX2, PACS1, PAX2, PDE6D, PIGL, PITX2, POMT1, PQBP1, PRR12, PTCH1, PTPN11, PUF60, RAB3GAP1, RERE, SALL1, SALL4, SEMA3E, SIX3, SMO, SMOC1, SOX2, SOX3, SPINT2, SRD5A3, TCOF1, TFAP2A, TGDS, TMEM67, VAX1, WASHC5, WDR11, YAP1, ZEB2
